Gene lists read by software from the paper's tables and supplementary files (Rummagene). Names were converted to human gene symbols, whatever the organism studied; row order is not kept.

Genes (24): AR ESR2 ESRRB ESRRG FUT1 HNF4G NR0B2 NR1D2 NR1H4 NR1I2 NR2C2 NR2E3 NR2F2 NR2F6 NR3C2 NR4A3 NR5A2 PGR RARG RORB RORC RXRB RXRG THRB
Column: PRP2-9-e00766.nxml--Subfamily
Caption: encodes 48 members of nuclear receptor superfamily, which are divided into seven subfamilies (Table **1**)  Members of nuclear receptor superfamily encoded by human genome1. Thyroid hormone receptor‐likeNR1A2BNR1B2NR1B3CNR1C2NR1C3DNR1D2FNR1F2NR1F3HNR1H3NR1H4INR1I22. Retinoid X receptor‐likeNR2A2NR2B2NR2B3NR2C2ENR2E3NR2F2NR2F63. Estrogen receptor‐likeNR3A2NR3B2NR3B3NR3C2NR3C3NR3C44. Nerve growth factor‐inducible B protein‐likeNR4A2NR4A35. Steroidogenic factor‐likeNR5A26. Germ cell nuclear factor‐like0. MiscellaneousNR0B2

Paper: PMC8532137
